Paper: PMC8796391 (part 1 of 5)
Gene lists read by software from the paper's tables and supplementary files (Rummagene). Names were converted to human gene symbols, whatever the organism studied; row order is not kept.

Column: 40478_2021_1306_MOESM6_ESM.xlsx-Table_S2-Differential_gene_expression_analysis_total_tissue_bulk_data
Caption: donors and demyelinated white matter lesions (WMLs) from MS donors (Fig. 1a, Additional file **6**)  Additional file 6: Table S1: Donor and sample information. Table S2: Differential gene expression analysis total tissue bulk data. Table S3: WGCNA modules. Table S4: Differential gene expression analysis between clusters (human single cell data). Table S5: Differential gene expression analysis between NAWM and NACT in human single cell data. Table S6: Differential gene expression analysis between clusters (mouse single cell data)
Genes (323): A2ML1, ACKR1, ADAMTS12, ADAMTS14, ADGRE2, ADM, ADM2, ADRA1A, AIRE, ALB, ALOX15B, ALOX5AP, ANGPT2, ANKLE1, ANKRD22, ANKRD37, ANKRD55, APOC1, APOL4, APOLD1, AQP6, AQP9, ARRDC3, ARRDC5, ARSL, ATF3, AURKB, AZGP1, BAG3, BCAN, BCL2A1, BCL3, BCL6, BDKRB2, BICRA, BIRC3, BNIPL, C11orf21, C11orf96, C16orf96, C1QA, C1QB, C1QC, C22orf31, C2CD4B, C5AR1, C6orf132, CA4, CALHM6, CAPSL, CASQ2, CCDC141, CCL2, CCM2L, CCR2, CD14, CD163, CD180, CD209, CD38, CD93, CDC14C, CDCP1, CDH3, CDKN1A, CEBPD, CFAP299, CHAC1, CHI3L1, CHI3L2, CHORDC1, CHST3, CISH, CLEC1A, CLEC9A, CNGA3, COL20A1, COL21A1, COL4A1, COL9A1, CP, CRIPTO, CSRNP1, CSTA, CXCL1, CXCL2, CYP19A1, CYP4F12, CYP4F3, DAO, DDIT4, DENND2D, DEPP1, DISP3, DOK3, DUSP5, DYNLRB2, EDN3, EMID1, EMP1, EVA1C, EZR, F13A1, F5, FAM20A, FCGR1A, FCGR2A, FCGR2B, FCGR3A, FERMT1, FGL1, FKBP5, FOSL2, FOXS1, FPR1, FPR3, FREM1, FRZB, FYB2, GABRE, GADD45A, GADD45B, GBA3, GBP2, GDPD5, GFRA2, GLRX, GNB1L, GPNMB, GPR156, GPR4, GPR65, GPR82, GPR84, GPR88, GPRC5A, GPT, GPX3, GPX8, HAMP, HCST, HILPDA, HPSE2, HSD17B1, HSPA1A, HSPA1B, HSPA6, HSPB1, HSPH1, ICAM1, IFITM1, IGF2, IGFBP3, IGFBP4, IGFN1, IL10RA, IL18R1, IL1R1, IL1R2, IL33R, IL34, IL4I1, IL4R, IL6, INMT, IP6K3, IRF1, IRF4, IRF7, ISG20, ITGA11, ITGB3, ITIH5, ITPKC, JAK3, JCHAIN, KCNE4, KCNE5, KHDC3L, KIF19, KIF21B, KLF9, KY, LILRA2, LILRB3, LINGO3, LPL, LRRC32, LSMEM2, LY96, LYVE1, M1AP, MAFB, MAFF, MAPK13, MATN3, MEDAG, MICB, MKNK2, MPZL2, MS4A4A, MS4A6A, MSR1, MT1A, MTHFD2, MX2, MYO1G, NCF4, NDNF, NEU4, NEUROG2, NFIL3, NFKB2, NGFR, NHSL3, NKX2-8, NNMT, NPAP1, NPPA, NPTX2, NUAK2, ODAD2, OLFML1, OR7C1, OR7D2, OSCAR, PADI1, PCDHA6, PCK1, PDE10A, PDK4, PDLIM1, PER1, PI15, PIM1, PIM3, PIPOX, PKD2L1, PLCXD1, POU3F4, PTGER1, PWWP3B, PYGM, RAB42, RASEF, RERGL, RPGRIP1, RRAD, RSPH4A, S100A2, S100A8, S100A9, SACK1G, SAMD5, SECTM1, SEMA5B, SERPINH1, SFN, SFRP4, SFRP5, SIDT1, SIGLEC1, SIGLEC7, SIGLEC9, SIX4, SKOR1, SLAMF8, SLC11A1, SLC16A11, SLC16A3, SLC1A5, SLC22A6, SLC25A19, SLC2A3, SLC2A5, SLC39A14, SLC7A7, SLCO4A1, SOCS3, SPACDR, SPATC1L, SPP1, SRGN, ST14, STC1, STC2, STEAP4, SUGCT, SULT1A2, TCAF2, TCIRG1, TEX15, TGFBI, THBD, THBS1, TIGIT, TIMP1, TIPE3, TLR2, TMPRSS5, TNFRSF10D, TNFRSF12A, TNFRSF1B, TP53I3, TRPC4, TSKU, TSPAN18, TSSK3, TTN, TXLNB, TYMP, UBXN10, UGCG, VAMP2, VANGL1, VSIG10L, VSIG4, VWA3A, XBP1, YBX3, ZC3H12A, ZNF367, ZNF691

Column: 40478_2021_1306_MOESM6_ESM.xlsx-Table_S2-Unnamed_7
Genes (745): A2ML1, A4GALT, ABCA6, ABCB4, ABCC8, ABHD3, ACKR1, ACTN1, ADAM33, ADAMTSL4, ADGB, ADGRE2, ADM, ADM2, AEBP1, AGBL2, AGPAT2, AIM2, AK7, AKAP7, ALAS2, ALDH1A1, ALDH1A2, ALOX15B, ALPL, AMIGO2, ANG, ANGPT2, ANKRD22, ANXA1, ANXA13, ANXA2, APOC1, APOL4, AQP5, AQP6, ARC, ARHGAP18, ARID5A, ARMC3, ARPP21, ARRDC3, ASIC1, ASNS, ASPHD1, ATAD3C, ATCAY, ATF3, ATP6V0A4, AZGP1, BAG2, BAG3, BAIAP2, BANP, BARX2, BCAN, BCAS1, BCL2A1, BCL3, BCL6, BEST4, BHLHE40, BIRC3, BMF, BRINP3, BTBD17, BTBD19, BTG2, C10orf105, C11orf96, C1QA, C1QB, C1QC, C1QTNF2, C1R, C1S, C1orf141, C1orf162, C1orf87, C2CD4B, C2orf15, C2orf80, C3AR1, C5AR1, C6orf118, C7, C8orf34, C8orf88, C9orf153, CA10, CA4, CA5B, CACNG4, CACNG6, CALHM6, CAPS, CAPSL, CARMIL3, CARTPT, CASP4, CASP5, CATSPERT, CCDC120, CCDC141, CCDC170, CCDC39, CCDC81, CCL2, CCL20, CCM2L, CCN1, CCN2, CCND1, CCR1, CCR2, CD14, CD163, CD180, CD19, CD209, CD27, CD300LF, CD36, CD38, CD44, CD48, CD68, CD72, CD93, CDCP1, CDK2, CDKN1A, CDKN2A, CEBPB, CEBPD, CELSR1, CFAP100, CFAP107, CFAP126, CFAP157, CFAP161, CFAP206, CFAP20DC, CFAP251, CFAP276, CFAP300, CFAP43, CFAP45, CFAP46, CFAP47, CFAP52, CFAP54, CFAP57, CFAP61, CFAP65, CFAP73, CFAP90, CFAP96, CFD, CFI, CHAC1, CHI3L1, CHI3L2, CHIT1, CHORDC1, CHST3, CIMAP1B, CIMAP3, CIMIP5, CISH, CKMT2, CKS2, CLBA1, CLCF1, CLEC2L, CLEC5A, CLIC2, CLIC6, CLVS1, CLXN, CMKLR1, CMTM2, CNMD, CNN1, COL17A1, COL1A1, COL20A1, COL3A1, COL4A1, COL4A2, COL5A1, COL6A3, COL8A1, COL8A2, COL9A1, COLGALT1, CP, CRLF1, CRTAC1, CSPG5, CSRNP1, CST7, CSTA, CTSV, CXCL1, CXCL2, CXCL3, CXCR4, CYP4F11, DAO, DAW1, DCDC1, DCDC2, DDIT4, DENND2D, DEPDC1B, DEPP1, DERL3, DES, DIAPH3, DISP3, DLL3, DNAI3, DPYS, DRC1, DRC12, DRC3, DRC5, DRC7, DSG2, DTHD1, DUSP1, DUSP2, DUSP4, DUSP5, DYDC2, DYNLT5, DYRK3, ECM2, ECT2L, EFCAB12, EFHC2, EGF, EGR1, EIF4EBP1, ELMO3, EMP1, EMP3, EN2, ENO4, EPCIP, ERC2, ETV6, F13A1, F3, FAM20A, FAM81B, FANK1, FAS, FBLN5, FCGR2A, FCGR2B, FCGR2C, FCGR3A, FERMT1, FERMT3, FFAR2, FGF12, FGL1, FGR, FHDC1, FKBP4, FKBP5, FLT3LG, FOLR2, FOS, FOSB, FOSL1, FOSL2, FOXJ1, FPR1, FPR3, FRMD3, FXYD5, FZD10, FZD7, G0S2, GABRE, GADD45A, GADD45B, GADD45G, GALR1, GARIN1A, GBP1, GBP2, GDF15, GDF7, GDF9, GDPD5, GEM, GLIS3, GMPR, GNRH1, GPER1, GPNMB, GPR17, GPR183, GPR4, GPR65, GPR82, GPR84, GPR85, GPRC5A, GRAMD2A, GRIA1, GRIK1, GZMK, H2BC11, HAMP, HAP1, HBA1, HBB, HCK, HCLS1, HCN2, HCST, HGF, HIC1, HILPDA, HIPK2, HLX, HMGA1, HMOX1, HPSE2, HRH1, HSD11B1, HSPA1A, HSPA1B, HSPA4L, HSPA6, HSPB1, HSPH1, ICA1, ICAM1, IER3, IER5, IER5L, IGFBP3, IGFBP4, IL10RA, IL11, IL1B, IL1R1, IL1R2, IL1RN, IL2RG, IL33R, IL4I1, IL4R, IQGAP2, IRF1, IRF4, IRF7, IRX2, IRX3, ISG20, ITGA11, ITGA4, ITGA5, ITGB3, ITIH2, ITPKC, ITPR3, ITPRIP, JAK3, JCHAIN, JMJD6, JUN, JUNB, KCNE4, KCNE5, KCNJ16, KCNJ5, KCNJ9, KCNK9, KCNN4, KEL, KIAA2012, KIF21B, KLF6, KLHL21, KLHL6, LATS2, LDLR, LGR6, LILRA2, LILRA5, LILRB3, LMNB1, LMOD1, LMOD3, LOX, LPAR1, LPL, LRAT, LRFN2, LRRC2, LRRC32, LRRC74B, LRRC9, LRRIQ1, LSMEM2, LTBP2, LTBP4, LTF, LURAP1L, LXN, LY96, LYVE1, LYZ, M1AP, MAB21L2, MAFB, MAFF, MAK, MAN1C1, MAOB, MAP1LC3B2, MAP2K3, MAP3K19, MAP4, MBP, MCL1, MEDAG, MERTK, MFAP4, MISFA, MKNK2, MLKL, MOBP, MORN3, MPZ, MPZL2, MS4A4A, MS4A6A, MS4A7, MSH5, MSR1, MSX2, MT1A, MTHFD2, MTMR11, MUSK, MYC, MYH11, MYH3, MYO1G, MZB1, NCF4, NEK5, NEU4, NFATC1, NFATC2, NFE2, NFIL3, NFKB2, NFKBIZ, NGFR, NHSL3, NIBAN1, NIBAN3, NLRC5, NNMT, NPTX2, NPY, NR0B1, NR4A3, NREP, NSG2, NTS, NUAK2, NUPR1, NXPH1, NYNRIN, ODAD2, ODAD3, OLFM1, OLFML2B, OR7C1, OR7D2, OSCAR, OSGIN1, OSM, OSMR, P4HA2, PACRG, PAIP2B, PALM3, PAPPA, PAQR6, PCARE, PCDH12, PCK1, PDE10A, PDGFRA, PDK4, PDLIM1, PFKFB3, PHEX, PI15, PIH1D2, PIM1, PIM2, PIM3, PKD2L1, PLAAT1, PLAU, PLAUR, PLEKHA4, PLK3, PLOD3, PLPP5, PLPPR5, PLSCR1, PLSCR2, POFUT3, PPEF1, PPL, PPP1R15A, PPP1R1A, PPP1R3B, PPP2R2C, PRDM1, PRR29, PRSS35, PSTPIP2, PTGIS, PTGS2, PTPN3, PTX3, PZP, RAB20, RAB24, RAB42, RAPGEF4, RASD1, RASEF, RASSF9, RAX, RBM24, RBM46, RBM47, RERGL, RFTN1, RGR, RGS1, RGS16, RGS2, RGS22, RIBC2, RIMS1, RND3, ROR1, ROR2, RPE65, RPRM, RSPH1, RSPH4A, RSPH9, RTP1, RUNX1, RUNX3, S100A10, S100A11, S100A4, S1PR3, SACK1G, SBNO2, SBSPON, SCG2, SCGB2B2, SCIN, SCO2, SDC1, SDR42E2, SEC24D, SECTM1, SEMA3F, SEMA3G, SEMA5B, SERPINE1, SERPING1, SERPINH1, SERTAD1, SESN2, SFN, SFRP2, SFRP5, SGMS2, SHC3, SHROOM3, SIGLEC1, SIGLEC7, SIGLEC9, SIK1, SINHCAF, SKOR1, SLA, SLAMF7, SLAMF8, SLC11A1, SLC16A3, SLC19A2, SLC1A5, SLC25A19, SLC2A3, SLC2A5, SLC39A14, SLC47A2, SLC4A11, SLC4A9, SLC7A14, SLC7A7, SLCO4A1, SLPI, SMCO4, SMG9, SNX20, SNX22, SOCS3, SOD2, SPACDR, SPAG17, SPAG4, SPAG6, SPAG8, SPATA17, SPATA18, SPMIP6, SPOCD1, SPON2, SPP1, SRGAP2B, SRGN, SRPX2, SSTR1, ST14, ST6GAL2, STAB1, STAC2, STC1, STEAP4, STING1, STIP1, STON1, STUM, STX1B, SUGCT, SVIL, SVOPL, SYNPR, SYTL3, TAGLN, TAGLN2, TASL, TBX5, TC2N, TCAP, TEAD2, TEK, TEKT1, TENT5C, TGFB2, TGFBI, TGIF1, THBD, THBS1, TIMP1, TIPARP, TLR2, TLR5, TLR8, TM4SF1, TMEM140, TMEM151B, TMEM212, TMT1B, TNFAIP3, TNFRSF10A, TNFRSF10B, TNFRSF10D, TNFRSF11B, TNFRSF12A, TNFRSF18, TNFRSF19, TNFRSF1A, TNFRSF1B, TNFSF13B, TNR, TNXB, TOGARAM2, TP53INP2, TRAK2, TRAM2, TREM1, TRIB1, TRPC6, TRPV6, TSKU, TSPAN7, TTC29, TTC34, TTC9B, TTN, TTR, TUBA1C, TUBB6, TYMP, UBXN10, UGCG, VAMP2, VASN, VCAM1, VDR, VENTX, VIM, VIPR2, VNN2, VSIG4, VWA3B, VWC2, WDR93, WEE1, WFIKKN2, WNT7B, WWTR1, XBP1, YBX3, ZBBX, ZBTB42, ZC3H12A, ZDHHC22, ZFP36, ZMYND10, ZNF316

Column: 40478_2021_1306_MOESM6_ESM.xlsx-Table_S2-Unnamed_14
Genes (322): ACKR3, ACTA2, ADAM33, ADGB, AEBP1, AGBL2, AIM2, AK7, ALX4, AMIGO2, ANGPT1, ANKUB1, ANTXR2, ANXA1, ANXA2, ARC, ARMC3, B3GNT5, BANK1, BEST4, BNC2, BTC, C10orf105, C1QTNF7, C1orf141, C1orf87, C4B, C5AR1, C6orf118, C7, C8orf34, CAMKK1, CAPS, CAPSL, CCDC13, CCDC170, CCDC190, CCDC39, CCDC40, CCDC81, CCN1, CD27, CD36, CDCA7, CERKL, CFAP100, CFAP107, CFAP126, CFAP157, CFAP161, CFAP184, CFAP206, CFAP20DC, CFAP210, CFAP276, CFAP299, CFAP300, CFAP43, CFAP45, CFAP46, CFAP47, CFAP52, CFAP54, CFAP57, CFAP58, CFAP61, CFAP65, CFAP70, CFAP90, CFAP91, CFAP96, CHIT1, CIMAP3, CIMIP5, CIMIP6, CLCF1, CLEC2L, CLEC4G, CLIC6, CLVS1, CLXN, CNGA3, CNN1, COL15A1, COL17A1, COL1A1, COL3A1, COL5A1, COL6A3, COL8A1, CRLF1, CTSH, CXCR4, CYP11A1, CYTIP, DAW1, DCDC1, DCDC2, DDR2, DERL3, DES, DNAI3, DNAI4, DRC1, DRC12, DRC3, DRC5, DRC7, DSG2, DTHD1, DUSP2, DUSP4, DYDC2, DYNLRB2, DYNLT5, DYRK3, ECM2, ECT2L, EFCAB12, EFEMP1, EFHC2, EGF, EGR1, EMP1, ENKUR, ENO4, ENTPD2, EPCIP, EXPH5, F2RL1, F5, FABP5, FAM81B, FANK1, FBN2, FCGR2C, FHAD1, FOS, FOSB, FOXJ1, FREM1, FRMD3, FRMPD2, FSIP1, FYB2, FZD7, G0S2, GDPD2, GEM, GLB1L, GLIS3, GMPR, GPX8, GRAP2, GZMK, H3C4, HGF, HKDC1, HYDIN, IGF2, IGF2BP2, IL1B, IL1RN, IL20RA, IL2RG, INHBA, IQGAP2, IRX2, IRX3, ITGA4, ITGA5, ITIH2, JCHAIN, JHY, KCNJ16, KCNK9, KIAA2012, KLF4, LCA5L, LMNTD1, LMOD1, LOX, LPAR3, LRAT, LRRC2, LRRC74B, LRRC9, LRRIQ1, LTBP2, LTBP4, LTF, MAK, MAP3K19, MAP3K7CL, MASP1, MFAP4, MGP, MLF1, MOK, MORN3, MORN5, MSX2, MUSK, MYC, MYH11, MYO3A, NEK10, NEK5, NNMT, NPPA, NR4A3, NTS, NUPR1, ODAD1, ODAD2, ODAD4, OGN, OSM, PALLD, PALM3, PAPPA, PCDH18, PHEX, PIERCE2, PIH1D2, PIM2, PLEKHG4B, PLN, PPL, PPP1R42, PRR29, PTGDR, PTGIS, PZP, RAB24, RAP1GAP, RARRES2, RASSF9, RAX, RFTN1, RGR, RGS2, RGS22, RIBC1, RIBC2, ROR2, RPE65, RPRM, RSPH1, RSPH4A, RSPH9, RTP1, S100A10, S1PR3, SBSPON, SCG2, SCUBE3, SDC1, SERPINE1, SERPINI2, SFRP4, SGMS2, SHOX2, SLAMF7, SLC47A2, SPA17, SPAG1, SPAG17, SPAG6, SPAG8, SPATA17, SPATA18, SPEF1, SPMIP6, SPON2, STAC2, STMND1, SULT1A2, SYNC, SYNPO2, SYNPR, TBX5, TEKT1, TENT5C, THBD, THBS1, TMC1, TMEM200B, TMEM221, TMEM67, TMIE, TNFRSF11B, TNFRSF18, TNFRSF19, TOGARAM2, TP53I3, TP73, TPM2, TRDN, TRPC6, TSPAN6, TTC29, TTC34, TTR, TXLNB, UBXN10, VCAM1, VIM, VWA3A, VWA3B, VWCE, WDR49, WDR93, WEE1, WWTR1, YAP1, ZBBX, ZBTB42, ZFP36L1, ZIC5, ZMYND10, ZNF442

Column: 40478_2021_1306_MOESM6_ESM.xlsx-Table_S3-WGCNA_modules
Genes (1011): ABCC9, ABCD1, ABHD17C, ABI1, ABI3BP, ABLIM1, ACADL, ACAT1, ACBD4, ACHE, ACKR3, ACOT13, ACOT2, ACOX1, ACP3, ACSS1, ACVR1, ADAMTS10, ADCY2, ADCYAP1R1, ADD3, ADGB, ADGRA3, ADGRV1, ADH5, ADIRF, ADISSP, AFG1L, AGBL2, AGL, AGT, AHCYL1, AHCYL2, AJUBA, AK1, AKAP19, AKR1C1, AKR1C3, ALG11, ALX4, AMIGO2, AMOT, ANG, ANGPT1, ANKDD1A, ANKFN1, ANKMY1, ANKRD45, ANKUB1, ANOS1, ANTXR1, ANTXR2, APEH, APLN, APLNR, APOM, AQP1, AQP4, AR, ARHGAP12, ARHGAP42, ARHGAP6, ARHGEF6, ARL3, ARL6IP6, ARMC2, ARMC3, ARMCX1, ARMH1, ARRDC4, ARSD, ARSF, ARSJ, ARVCF, ASAP3, ASXL2, ATP1B2, AXDND1, B3GALT5, B3GAT2, B3GLCT, B9D2, BAIAP3, BANK1, BATF2, BBOX1, BBS4, BBS5, BCAR3, BCKDHB, BECN1, BEST4, BHLHE22, BHMT2, BIRC7, BMPR1B, BTC, BTN3A1, C10orf105, C10orf143, C11orf97, C17orf75, C18orf32, C1QBP, C1orf141, C1orf87, C20orf96, C22orf31, C2orf72, C3orf70, C5orf63, C6orf118, C8orf33, C8orf34, C9orf43, CAB39L, CALCR, CALHM2, CAPN2, CAPN5, CAPS, CAPS2, CAPSL, CARMIL1, CASP3, CASP6, CAVIN1, CBR3, CBS, CBX5, CC2D2A, CCAR2, CCDC107, CCDC13, CCDC146, CCDC160, CCDC170, CCDC190, CCDC39, CCDC40, CCDC74B, CCDC8, CCDC80, CCDC81, CCDC85A, CCDC88C, CCDC89, CCL28, CCN1, CCNJ, CD109, CD3G, CD6, CDADC1, CDC14A, CDC42EP4, CDCA7, CDCA7L, CDH2, CDH4, CEMIP, CENPF, CENPO, CENPS, CEP112, CEP126, CEP131, CERKL, CETN2, CFAP100, CFAP107, CFAP119, CFAP126, CFAP157, CFAP184, CFAP206, CFAP20DC, CFAP210, CFAP221, CFAP276, CFAP299, CFAP300, CFAP418, CFAP43, CFAP44, CFAP45, CFAP46, CFAP47, CFAP52, CFAP54, CFAP57, CFAP58, CFAP61, CFAP65, CFAP69, CFAP70, CFAP73, CFAP74, CFAP91, CGNL1, CHEK1, CIART, CIMAP3, CIMIP2B, CIMIP5, CIMIP6, CLBA1, CLIC6, CLINT1, CLMB, CLTRN, CLU, CLXN, CNGA3, CNOT6, COL1A2, COL21A1, COL22A1, COL28A1, COL4A6, COL5A2, COL5A3, COL6A2, COLEC12, COQ10A, CPNE3, CRACR2B, CRB1, CRCP, CRISPLD1, CRLF1, CROT, CRYBG1, CST3, CTSH, CTSO, CUL3, CUL7, CXCL12, CXCL5, CYB5D1, CYP11A1, CYP2U1, CYP4F11, CYP4F12, CYS1, DAAM1, DAG1, DAPK1, DARS1, DAW1, DBX2, DCAF5, DCAKD, DCDC1, DCDC2, DCHS2, DCLK1, DCLRE1A, DDIT4L, DDR2, DDX50, DDX54, DECR1, DEGS2, DENND2C, DENR, DEUP1, DHX9, DIAPH3, DLD, DLEC1, DMC1, DMKN, DMRTA1, DNAI3, DNAI4, DNAI7, DNPH1, DOCK7, DOK5, DPH3, DPYSL3, DRAXIN, DRC1, DRC10, DRC2, DRC3, DRC7, DRC9, DSG2, DSN1, DTHD1, DYDC2, DYNC2I2, DYNLRB2, DYNLT5, DZIP1L, ECE2, ECM2, ECRG4, ECT2L, EDN3, EEF1AKMT2, EEF2KMT, EFCAB6, EFEMP1, EFHB, EFHC2, EHHADH, EIF2S1, EIF3M, EMP2, ENKUR, ENO4, ENTPD2, ENTREP1, EPHX2, ERBB2, ERGIC3, ERLIN2, ERMAP, ETFA, ETNK2, EVC, EXPH5, EYA1, F10, F2R, F2RL1, F3, F5, FABP7, FADS2, FAM107A, FAM110C, FAM111A, FAM167A, FAM180B, FAM181A, FAM181B, FAM227A, FAM81B, FANK1, FBLN1, FBLN2, FBXL13, FBXO15, FBXO17, FBXO2, FBXO32, FBXO36, FER1L5, FERMT2, FGD6, FGFRL1, FHAD1, FIBIN, FJX1, FKBP8, FMO2, FNBP1L, FNDC1, FOXJ1, FRAT2, FREM1, FRMD6, FRMPD1, FRMPD2, FSIP1, FYB2, FYTTD1, FZD1, FZD6, FZD7, GABRG1, GALNT3, GASK1A, GASK1B, GBP3, GDPD2, GFAP, GGT5, GINS1, GJA1, GLB1L, GLI2, GLIS2, GMNC, GMPR, GNG12, GOLIM4, GOLM1, GORAB, GPC4, GPKOW, GPR137B, GPR157, GPR19, GPR37L1, GPR75, GPRC5C, GPX7, GPX8, GRAMD1C, GRAMD2A, GRAMD2B, GRAMD4, GRSF1, GRTP1, GSDMC, GSPT2, GSS, GSTM3, GSTM5, GTF3C6, GYG2, GZMK, H2AC20, HADH, HARS2, HAS2, HAUS4, HDHD3, HEATR4, HEMGN, HEMK1, HES1, HFE, HHAT, HINT2, HIPK1, HKDC1, HMGB3, HMGN1, HNMT, HNRNPD, HNRNPUL1, HSD17B14, HSH2D, HSPB6, HSPB8, HVCN1, HYDIN, ID2, ID4, IDNK, IFI27L1, IFI27L2, IFT38, IFT46, IFT56, IFT57, IFT70A, IGDCC4, IGF1, IGFBP5, IGSF3, IGSF5, IL11RA, IL17D, IL17RD, IL20RA, IL33, IMPACT, IPO8, IQCH, IQCK, IRF6, IRX3, ITGA4, ITGA6, ITGB4, ITGB6, ITGBL1, ITIH2, JAM2, JAML, JHY, KAZALD1, KCNRG, KCTD9, KDELR3, KDM3A, KIF24, KIF27, KIF4A, KITLG, KLF4, KLF5, KLHDC8B, KLHDC9, KRABD1, KREMEN1, LAMA1, LAMA3, LAMA4, LAMB2, LAMC1, LANCL3, LCA5, LCA5L, LCN12, LDAF1, LDAH, LEPR, LETM2, LFNG, LGR6, LHFPL6, LHX9, LIAT1, LMLN, LMNTD1, LMOD1, LOXL4, LPAR3, LPAR4, LPIN3, LRAT, LRIG1, LRP2BP, LRRC23, LRRC34, LRRC3B, LRRC43, LRRC74B, LRRC9, LRRIQ1, LRRIQ3, LSM6, LTBP1, LTBP2, LYPD6, LYRM1, MAK, MALRD1, MAML2, MAP3K19, MAP3K20, MARVELD1, MASP1, MCC, MCM3, MDFIC, MDH1B, MDK, MEIG1, MFAP4, MICA, MKX, MLC1, MLF1, MLLT1, MMUT, MOB1B, MOCS2, MOCS3, MOK, MORN1, MORN3, MORN5, MOXD1, MRM2, MRPL19, MRPL55, MSI1, MSI2, MSRB3, MT1F, MT1H, MTHFD1, MTMR3, MTTP, MUSK, MXRA8, MYCBPAP, MYO3A, MYO5C, MYORG, MYOZ1, MZB1, NBN, NCAN, NDNF, NEBL, NEK11, NEK4, NES, NEUROG2, NFE2L1, NFIA, NFKBIE, NHLRC4, NHSL1, NLRP1, NLRP14, NMB, NME7, NOTCH2, NPAS3, NPFFR1, NPHP1, NPL, NR2E1, NR3C2, NRG4, NSUN7, NTRK2, NTS, NUDT7, NUFIP1, NUP62CL, NWD1, NXNL2, NXT2, ODAD1, ODAD2, ODAD4, ODF2L, OGFRL1, OLFML1, ORC6, OSBPL11, OSGIN2, OTX1, PABIR3, PABPC1, PACRG, PAH, PALLD, PALMD, PAMR1, PAPLN, PAQR7, PARD3, PARD3B, PARP3, PAWR, PAX6, PAX8, PBXIP1, PC, PCARE, PCDH18, PCDHGA12, PCDHGB2, PCSK5, PCYOX1, PDGFC, PDLIM3, PDLIM5, PEBP4, PEMT, PEX11A, PFKFB2, PGM5, PGR, PHEX, PHKA1, PHOSPHO2, PHYHD1, PIAS1, PIERCE1, PIERCE2, PIH1D2, PITPNC1, PKDREJ, PKP3, PLA2G4A, PLAAT5, PLCD1, PLCE1, PLCH1, PLCXD3, PLD2, PLEKHA5, PLEKHA7, PLEKHG2, PLEKHG4B, PLPP3, PLSCR4, PLTP, PLXNB2, PNMT, PNPLA4, PNPO, POFUT1, POFUT2, POGLUT3, PON1, PON2, POU2AF3, PPCS, PPIC, PPIL3, PPIL6, PPP1R16A, PPP1R1B, PPP1R3C, PPP1R42, PRCP, PRDM16, PRDM5, PRDX6, PRKCA, PRKD1, PRKG1, PROCA1, PRODH, PROK2, PROM1, PRR11, PRR29, PSD4, PTGFRN, PTK7, PTPN21, PTPRCAP, PTTG1, PWP1, PXYLP1, PYGO1, PZP, QPRT, RAB36, RABL3, RAMP1, RAMP2, RAP2C, RARG, RARRES2, RASEF, RASL12, RASSF3, RASSF9, RBM43, RCN1, REXO5, RFX2, RFX3, RFX4, RGMA, RGR, RGS20, RGS22, RHOBTB3, RHPN1, RIBC1, RIBC2, RIMKLB, RIN2, RIOX2, RIPK2, RND2, RNF121, RNF182, RNF19A, RNF32, ROR2, RPE65, RPGR, RPGRIP1, RPGRIP1L, RSPH1, RSPH3, RSPH4A, RTP1, RUVBL1, RXYLT1, S100A14, S100A16, S100A2, S1PR3, SALL2, SALL3, SAMD11, SAMD15, SARDH, SBSPON, SCP2, SDC1, SDC2, SDC4, SDK1, SEC14L2, SELENBP1, SEMA3D, SEPHS1, SERPINI2, SFRP4, SHOX2, SHROOM3, SIX5, SLAMF7, SLC12A4, SLC13A4, SLC14A1, SLC15A2, SLC16A11, SLC16A12, SLC16A2, SLC16A9, SLC18B1, SLC22A6, SLC25A17, SLC25A30, SLC25A33, SLC26A1, SLC26A5, SLC2A10, SLC30A1, SLC35F2, SLC38A1, SLC38A6, SLC39A12, SLC39A8, SLC43A2, SLC47A1, SLC47A2, SLC5A12, SLC6A16, SLC7A11, SLC9C2, SLCO1C1, SMAD9, SMC1B, SMIM10, SMIM30, SMIM8, SNCAIP, SNED1, SNORC, SNRNP200, SNTB1, SNX5, SORBS1, SOX11, SOX21, SOX9, SPA17, SPAG1, SPAG17, SPARC, SPATA17, SPATA18, SPATA22, SPATA24, SPATA4, SPEF2, SPICE1, SPMIP6, SPOP, SPTLC3, SRPX, SRR, SRSF9, SSC5D, SSPN, STIM1, STK17B, STK33, STK36, STMND1, STON1, STON2, STRIP2, STX17, STXBP4, SUFU, SULF1, SULT1A2, SYCE3, SYCP2, SYNC, SYNPO2, SYTL4, TAF1B, TAF2, TBX5, TCF24, TCF7L1, TCTN1, TCTN2, TEAD1, TEKT1, TENT5A, TENT5C, TEX26, TEX9, TFRC, TGIF2, THBS4, TIGIT, TIMP3, TJP2, TMC1, TMCO4, TMEM107, TMEM150C, TMEM17, TMEM170A, TMEM200A, TMEM200B, TMEM220, TMEM221, TMEM231, TMEM232, TMEM234, TMEM238, TMEM255A, TMEM47, TMEM54, TMEM67, TMEM74, TMIE, TMSB15B, TMT1A, TMTC3, TMX4, TNC, TNFRSF19, TNS3, TOB1, TOGARAM2, TOP1MT, TP53BP2, TP53I3, TP73, TPD52L1, TPRG1, TRAPPC3L, TRDN, TRIM14, TRIP6, TRMO, TRPC6, TRPS1, TSLIG3B, TSPAN2, TSPAN6, TTC12, TTC16, TTC21A, TTC23L, TTC28, TTC29, TTC34, TTC8, TXLNB, UBA5, UBQLNL, UBTD2, UBXN10, UBXN11, UBXN2B, ULK4, UNC119B, UNG, USP51, USP53, VAMP5, VANGL1, VCAM1, VCF2, VWA3A, VWA3B, VWCE, WDR31, WDR35, WDR49, WDR93, WFS1, WLS, WWC1, YAP1, ZBBX, ZBED1, ZBTB41, ZBTB7C, ZC2HC1A, ZC2HC1C, ZC3H12C, ZDHHC15, ZFP36L1, ZHX1, ZIC2, ZIC5, ZMYND10, ZMYND12, ZNF117, ZNF134, ZNF19, ZNF268, ZNF273, ZNF275, ZNF311, ZNF385A, ZNF391, ZNF396, ZNF423, ZNF425, ZNF432, ZNF433, ZNF487, ZNF516, ZNF569, ZNF75D, ZNF765, ZSCAN1, ZSCAN5A
